Gene lists read by software from the paper's tables and supplementary files (Rummagene). Names were converted to human gene symbols, whatever the organism studied; row order is not kept.

Genes (7): APOD, APOE, CCDC80, CTHRC1, FERMT2, GXYLT2, SMPX
Column: Table_1.xlsx-Table_S1-Supplementary_Table_1_The_primers_used_in_qRT-PCR_assays; Table_1.xlsx-Table_S5-Supplementary_Table_5_The_7_genes_and_risk_coefficient_used_to_construct_risk_model
Caption: Premix Ex Taq™ (TaKaRa, Japan). The primers used in QRT-PCR assays are listed in **Supplementary Table 1**  Click here for additional data file

Genes (193): ACKR1, ADA2, ADAMDEC1, ADGRD1, ADH1B, AGTR1, AKR1B10, ANGPTL1, ANXA10, APOD, APOE, ARL14, ASPN, BEX4, BPIFB1, C1QA, C1QB, C1QC, C1R, C1S, C1orf162, C3, C5AR1, C7, CAPN8, CCDC80, CCL19, CCL2, CCL5, CCL8, CD14, CD163, CFL2, CHRDL1, CILP, CLIC2, CLMP, CNN1, COL10A1, COL6A2, COLEC12, CPA3, CPVL, CRISPLD1, CRYAB, CSF1R, CTHRC1, CTSK, CXCL10, CXCL11, CXCL12, CXCL13, CXCL9, CXCR4, CYBRD1, CYP1B1, DDR2, DPT, DUOX2, ECRG4, EMP3, EPHX1, EVI2A, F13A1, FAM3B, FAP, FBLN5, FCER1G, FCGR2B, FERMT2, FGL2, FHL1, FLNA, FMO1, FMO2, FNDC1, FPR3, FXYD6, GAS1, GEM, GGTA1, GHR, GIMAP4, GIMAP6, GIMAP7, GKN1, GKN2, GLIPR2, GLT8D2, GPNMB, GPR34, GPRASP1, GPX3, GREM1, GUCY1A1, GXYLT2, GZMA, GZMK, HCLS1, HLA-DRA, HSD11B1, HSPB6, HTR2B, IFI44L, IGF1, IGFBP4, IGK, IGLL5, IL2RG, ISLR, ITGBL1, ITK, LAPTM5, LIPF, LMOD1, LY96, MAFB, MFAP5, MGP, MMP3, MNDA, MPEG1, MRC1, MRGPRF, MS4A4A, MS4A6A, MS4A7, MUC5AC, MUC6, MUCL3, NAP1L3, NCF2, NEXN, NKG7, NMU, OGN, OLFML2B, OLFML3, OLR1, OMD, P2RY13, PDGFRL, PDZRN4, PGC, PLA2G2A, PLA2G7, PLN, PLTP, PLXDC2, PRRX1, PSCA, RARRES1, REG1A, RERG, RNASE6, RSAD2, RSPO3, S100P, SCGB2A1, SERPINF1, SERPING1, SFRP2, SFRP4, SLC6A14, SLIT2, SMPX, SPOCK1, SRPX, SULF1, SYNC, SYNM, SYNPO2, TAC1, TAGLN, TCEAL7, TFF1, TFF2, THBS2, THBS4, THEMIS2, TIMP3, TLR1, TM6SF1, TMEM119, TMEM255A, TNFSF13B, TPSB2, TYROBP, UPK1B, VIP, VSIG1, VSIG4, ZFPM2
Column: Table_1.xlsx-Table_S2-Supplementary_Table_2_Differential_genes_between_the_two_clusters; Table_1.xlsx-Table_S3-Supplementary_Table_3_Results_of_univariate_Cox_regression_analysis
Caption: Premix Ex Taq™ (TaKaRa, Japan). The primers used in QRT-PCR assays are listed in **Supplementary Table 1**  Click here for additional data file

Genes (9): APOD, APOE, CCDC80, CPVL, CTHRC1, FERMT2, GXYLT2, SMPX, SYNM
Column: Table_1.xlsx-Table_S4-Supplementary_Table_4_The_genes_obtained_by_lasso_regression_analysis
Caption: Premix Ex Taq™ (TaKaRa, Japan). The primers used in QRT-PCR assays are listed in **Supplementary Table 1**  Click here for additional data file

Genes (470): ACKR1, ACTC1, ACTG2, ADA2, ADAMTS1, ADGRA2, ADGRD1, ADGRG7, AEBP1, AGR3, AGT, AGTR1, AKAP12, AKR1B1, AMIGO2, ANGPTL1, ANKRD40CL, ANKRD6, AOC3, AP1S2, APCDD1, APOBEC1, APOC1, APOD, APOE, ARMCX1, ARMCX2, ASB5, ASPN, ATP1A2, ATP4A, BARX1, BCHE, BEX1, BEX2, BEX3, BEX4, BGN, BNIP3, C11orf96, C14orf132, C1QB, C1QTNF2, C1QTNF7, C1R, C1S, C1orf162, C1orf54, C3, C3AR1, C3orf70, C7, C8orf88, CAP2, CASQ2, CAV1, CAVIN1, CAVIN2, CCDC146, CCDC69, CCDC80, CCL19, CCL2, CCL8, CCN1, CCN2, CD14, CD1D, CD52, CD69, CDC42EP3, CDC6, CDH11, CDH17, CEACAM6, CEP55, CFH, CFL2, CH25H, CHN1, CHRDL1, CHRDL2, CHST11, CILP, CLDN7, CLEC2B, CLIC2, CLMP, CNN1, CNN3, CNRIP1, COL10A1, COL15A1, COL1A2, COL21A1, COL3A1, COL4A1, COL5A1, COL5A2, COL6A3, COL8A2, COLEC12, COX7A1, CPE, CPED1, CPS1, CPVL, CRISPLD1, CRYAB, CSRP2, CTHRC1, CTSK, CXCL12, CXCL13, CXCR4, CYBRD1, CYP1B1, CYS1, DACT1, DCLK1, DDR2, DENND5A, DEPDC7, DHRS11, DKK1, DNER, DPYSL3, DSC2, DSG2, DUSP5, DZIP1, ECRG4, EDNRA, EFEMP1, EFEMP2, EFHD1, EGR2, EMCN, EML1, ENOX1, ENPP2, EPB41L3, EPDR1, ERP27, EVI2A, F13A1, FABP1, FABP3, FAM229B, FAP, FAT4, FBLN1, FBLN2, FBLN5, FBN1, FBXL7, FCGR2B, FDCSP, FERMT2, FGF13, FGF2, FGFBP1, FGG, FGL2, FHL1, FIBIN, FILIP1, FLNA, FLNC, FMO2, FN1, FNDC1, FOXF1, FOXF2, FRMD6, FRZB, FSTL1, FUT3, FXYD6, FZD7, GAS1, GASK1B, GC, GEM, GFPT2, GGTA1, GHR, GIMAP4, GIMAP6, GIPC2, GJA1, GLIPR1, GLIS2, GLT8D2, GMDS, GPA33, GPM6B, GPNMB, GPR155, GPR183, GPR34, GPRASP1, GPX7, GREM1, GRP, GSDME, GSPT2, GUCY1A1, GUCY1B1, GXYLT2, GYPC, GZMK, HAS2, HDGFL3, HMCN1, HOXA10, HOXA13, HSD11B1, HSD17B6, HSPA2, HSPB8, HTRA1, IGDCC4, IGFBP3, IGFBP6, IGFBP7, IL33, IL6, INMT, IRAG1, ISLR, ITGA1, ITGAM, ITGBL1, ITIH5, ITM2A, JAM2, KCNJ8, KCNMA1, KCTD12, KIT, KLHDC8B, KLHL13, KLHL5, KRTCAP3, LEFTY1, LGALS1, LHFPL6, LMOD1, LOC728392, LOXL1, LRCH2, LRRN1, LTBP1, LTBP2, LUM, LY96, MAFB, MAGEH1, MAMDC2, MAN1C1, MAP1B, MATN3, MCAM, MEIS1, MFAP2, MFAP4, MFAP5, MGP, MICU3, MLF1, MLLT11, MN1, MPDZ, MPEG1, MRC1, MRGPRF, MS4A4A, MS4A7, MSRB3, MXRA7, MYH10, MYH11, MYL9, MYLK, MYOCD, MYOT, NANOS1, NAP1L2, NAP1L3, NAT2, NBEA, NDN, NEXN, NIBAN1, NID2, NMU, NR2F1, NRXN3, NUAK1, NUDT11, NUPR1, NXN, OGN, OLFM4, OLFML1, OLFML2B, OLFML3, OLR1, OMD, ORM1, OTC, PABPC4L, PBK, PBX3, PCDHB5, PCOLCE, PDGFC, PDGFRL, PDLIM3, PDZRN4, PEG10, PEG3, PFN2, PKD2, PKIG, PLA1A, PLAGL1, PLEK2, PLEKHO1, PLN, PLOD2, PLP1, PLPP3, PLPPR4, PLS1, PLSCR4, PLXDC2, PNMA8A, PPP1R14A, PPP1R1B, PPP1R3C, PRICKLE2, PRIMA1, PRKAR2B, PRRX1, PRSS3, PRUNE2, PTPRM, PTPRZ1, PTX3, RAB23, RAB31, RAI14, RAI2, RARRES2, RBM24, RBMS1, RBPMS2, RCAN2, REEP1, REG4, RERG, RIMKLB, RNASE6, RNF150, ROBO1, ROR2, RRAGD, RSPH1, RSPO3, RTN1, S100A14, SACK1B, SALL2, SAMD13, SBSPON, SCG5, SCN7A, SCRG1, SDC2, SELENOM, SERPINF1, SERPING1, SETBP1, SFRP2, SFRP4, SGCE, SH3RF3, SHISA2, SI, SLC16A4, SLC16A7, SLC24A3, SLC2A3, SLC6A14, SLIT2, SMIM31, SMOC2, SMPX, SNAI2, SPARC, SPARCL1, SPINK4, SPOCK1, SPON1, SRPX, ST6GALNAC5, STON1, STX19, SULF1, SYNC, SYNM, SYNPO2, TAC1, TAFA4, TAGLN, TCEAL2, TCEAL3, TCEAL7, TCF4, TFF3, TFPI2, TGFB1I1, TGFBI, THBS2, THBS4, TIGD7, TIMP1, TIMP2, TIMP3, TM4SF20, TM6SF1, TMEM100, TMEM170B, TMEM255A, TMEM35A, TMEM45A, TMEM47, TMPRSS15, TNC, TNFRSF11A, TPST1, TRIM6, TRPC1, TSHZ3, TSPYL5, TTC7B, TTLL7, TUBA1A, TUBB6, TWIST1, TYROBP, TYRP1, UBE2E2, VCAN, VGLL3, VIP, VLDLR, VSIG4, WASF1, WASF3, WFDC1, ZCCHC24, ZDBF2, ZFPM2, ZNF331, ZNF415, ZNF423, ZNF521
Column: Table_1.xlsx-Table_S6-Supplementary_Table_6_Differences_in_genes_between_high_and_low-risk_groups
Caption: Premix Ex Taq™ (TaKaRa, Japan). The primers used in QRT-PCR assays are listed in **Supplementary Table 1**  Click here for additional data file

Paper: PMC8238374
